Paper: PMC8876555
Source: Rummagene, which extracts columns of genes from supplementary tables. Genes are given as human symbols even where the study used another organism, and not in the table's order.

Column: 12864_2022_Article_8399.nxml--Primer_name
Genes (7): DHX36, MSH2, HSPA1A, TRIM39, RUVBL2, TNFSF10, NEK1
